Gene lists read by software from the paper's tables and supplementary files (Rummagene). Names were converted to human gene symbols, whatever the organism studied; row order is not kept.

Genes (100): RETSAT HEXIM1 SLC30A3 ZYG11B CKAP2 H1-0 INTS15 FOS MPZL1 EPB41L5 POLG NXN SPIRE1 MEPCE GALNT10 RPS6KA1 H3-3B JAK1 BAIAP2 FNBP1 TOM1L2 FARP2 DUSP6 ZNF878 THEMIS2 ADPRM ARHGEF3 MAP3K3 STK17B FAM53C TERF2IP RALGAPA2 TUBB3 TGFB1 TFRC CHRNA5 TPRN SP4 GLCE RHPN2 SIRT1 DNAJC3 ABHD18 SLC2A13 GCLC MTM1 HBEGF RPS6KA5 PNP SKI MAP2K3 LGMN STXBP1 POR SNX29 RELL1 PWWP2A JUND SLFN5 HSPA1B SESN1 BRD2 ELOVL4 SLC25A19 ZNF280C SAXO4 NDEL1 HERPUD1 UAP1 PHETA1 RNF103 PPARD LRWD1 GALNT1 HAPSTR1 PNPLA2 AACS ERO1B KDSR POLR2A ASF1A BTG1 NXF1 SLBP SLC16A1 PRKAR2B CCNYL1 YPEL1 PLCD3 ITPR1 DCUN1D2 STRIP2 MKNK2 ANKRD10 CNNM4 SPTAN1 RCOR1 INKA2 PLCD1 ZSWIM6
Column: 41419_2019_2120_MOESM9_ESM.xlsx-Table_S4-Gene_name
Caption: lines upon 6 h JQ1 inhibition. Gene names (rows) can be found in Tables S3–**S6**  Table S6

Genes (98): CLPP TMEM9 TBC1D22B IFRD2 PHETA2 DTX3L PLEKHA2 GEMIN8 VARS2 LCTL SHISA5 ADORA1 SPEG HOXB5 GEMIN6 GLT8D1 ZNF793 POMGNT2 SEPHS1 ZFP64 DLX1 CFLAR APOL3 SNAPC5 C17orf75 NUAK1 CNIH3 CWC22 RHOBTB1 HOXB7 TDRD3 TACO1 RHOJ CPNE2 SHROOM2 ZNF532 TTC32 RMI2 PAXIP1 DCAF16 USP18 COPS7B CARD8 MCPH1 GPX8 AMPD2 TCOF1 ZNF827 ARSI SUDS3 DUS4L ANAPC13 SHISAL1 SPC24 PDGFC METTL21A FAXC TGFBRAP1 CHCHD4 ARHGEF10L TMEM154 C10orf90 SENP7 FIGN FST PSMG3 KCTD1 PFN2 SHFL PHF19 CASP8 IFI16 SUV39H1 TSEN15 DTNBP1 PIGC RARG BIRC3 KLHDC8A SH3BP1 RAB42 PLEKHA4 CNRIP1 SLC43A3 CCDC9B NDP METTL18 TNS3 CLMP TOX SLC35B1 ZBTB38 R3HCC1 ZNF41 NIF3L1 MMACHC PELO RCC1L
Column: 41419_2019_2120_MOESM8_ESM.xlsx-resistant_table_down_100-Gene_name
Caption: and JQ1-resistant cultures when comparing JQ1 inhibition with DMSO treatment (Fig. 3a, b, Tables S3–**S5**)  Table S5

Genes (97): ADAMTS3 MOB3B CNTFR THBS1 CCND2 CDC6 FZD6 RAD51 GCNT1 MARCHF2 ENPP1 GALNT5 FLRT2 ST3GAL6 ME1 FANCI GULP1 PCLAF HAPLN1 LGR5 PRIM1 ACTG2 RNASE1 ALPK2 C1S NEXN PPFIA2 COL21A1 PI15 EDN1 CALCRL NMRK1 GRIK3 CENPV LOX SYT4 ASCL1 KITLG LAYN SCG3 FAM111B OCM2 POSTN MFAP5 PRSS35 ZDHHC22 AK5 EFEMP1 CXCL14 AHR POPDC3 NT5DC1 ELAVL4 CPQ TMEM71 WDR76 PALMD DCX C21orf91 GNG4 EDIL3 MPPED2 DDIAS GLRA2 RAPGEF4 PDGFD SLIT1 SLIT2 LUM NLGN3 C3AR1 CITED1 KCND2 RASGRP1 SLC2A12 MAGEE2 GPR19 GPR12 CCNE2 ABI3BP DAB2 ADGRG6 PTEN LIPH OLIG2 SEMA3C CHRNA5 MCM10 OIP5 AHNAK2 FERMT1 GAD1 FBXO32 SLC46A3 EPHA5 CP POLE2
Column: 41419_2019_2120_MOESM5_ESM.xlsx-Top_50_features_UP_IN_SENSITIVE-Unnamed_1
Caption: expression signature characterized by overexpression of LGR5, PTEN and OLIG2 (a, see also Table **S2**)  Table S2

Genes (49): CXCL14 SEMA3C PRSS35 EDN1 SLIT2 FZD6 FERMT1 CP GCNT1 THBS1 PALMD EPHA5 LOX LUM ME1 KITLG C1S SLC2A12 AHNAK2 ALPK2 ABI3BP COL21A1 PPFIA2 ACTG2 MFAP5 AK5 NEXN FLRT2 CALCRL MARCHF2 PI15 NT5DC1 EDIL3 C21orf91 POSTN LAYN ENPP1 NMRK1 AHR FBXO32 DAB2 PDGFD SLC46A3 POPDC3 GULP1 EFEMP1 CPQ LIPH GALNT5
Column: 41419_2019_2120_MOESM5_ESM.xlsx-Top_50_features_DN_IN_SENSITIVE-Unnamed_0
Caption: expression signature characterized by overexpression of LGR5, PTEN and OLIG2 (a, see also Table **S2**)  Table S2

Genes (96): EVA1C GRAMD1B RNF180 KREMEN1 PHF19 BATF3 HNMT HEPACAM KLHDC8A MTIF2 SVIL PDGFC VXN SBNO2 HIP1 MMACHC FBXO6 SHROOM3 PICK1 MVB12B TRIM47 SERPINB6 SCN4B TMEM17 DCLK2 ARHGEF40 CMPK2 PTCHD4 FIBIN ADORA1 KLHL3 KCNH2 MPPED2 ZFP64 UTP14C FBLIM1 SPRED3 KCNJ16 KDM2B HUNK LRSAM1 FCRLB CHAF1A SIX5 RCC1L KCTD15 ASCL1 EXOC7 CC2D2A XIAP FBXL19 SORBS3 ADAMTS3 KLHDC9 ERCC1 APOBEC3C LCTL DTX3L CEP41 PPP1R11 ALKBH4 FLT3LG DNALI1 MACF1 SMIM11 SYNGR1 TAGLN3 CDK5RAP2 CCL2 PPARGC1A NKX2-2 PLCD4 ERAL1 BCL2L1 CUL7 OAS3 KIFC3 NREP ZNF747 ZNF532 SMIM20 SHISA5 HECTD2 GAS7 TRIP6 TNS1 MCHR1 FOXM1 MICALL1 DDX60 ARHGAP6 BBS2 ZC3H4 TGFB2 PTGES3L-AARSD1 PKM
Column: 41419_2019_2120_MOESM6_ESM.xlsx-sensitive_table_down_100-Gene_name
Caption: and JQ1-resistant cultures when comparing JQ1 inhibition with DMSO treatment (Fig. 3a, b, Tables **S3**)  Table S3

Genes (99): TIPARP SLC25A4 DEPDC7 BRD2 TARS3 H2BC12 HEXIM1 NOA1 SNX25 CARHSP1 DESI2 STX5 WDCP BMPR2 BTG1 PPP1R12A KLHL7 DYRK3 STK17B FAM53C MEPCE TAX1BP3 GALNT10 HLA-E TWSG1 ORC6 JPT1 ZNF765 SLC7A2 MIA3 SIRT1 SPTAN1 RHPN2 SPTSSA CPSF6 GLCCI1 EFHD1 ARHGAP35 RASL11A CBX4 H3-3B BCL2L12 EFNA3 PIAS1 ELL2 SLC6A8 SERTAD1 PPA1 WASL SLC16A1 XPA SRSF6 EPB41L5 TBC1D8 SLC25A30 CNNM4 MYO1E GNA12 USP47 EXT1 NANS ZMYM5 STRIP2 TRA2A TAF3 MKNK2 JAK1 ARID5A AFAP1 ROBO1 GADD45B CSRNP2 DNAJC3 GNB1L NXN ODC1 STIP1 NFKBIZ TMEM47 NEDD9 C2orf66 PNPLA2 KBTBD8 PPM1L GFPT2 SNX30 LACTB RABIF EFNB1 PAK2 HABP4 WASHC4 GCH1 OAT CCDC126 BCL2L11 GDE1 AR EPHA4
Column: 41419_2019_2120_MOESM7_ESM.xlsx-sensitive_table_up_100-Gene_name
Caption: Table S4

Paper: PMC6872649
